Source: Rummagene, which extracts columns of genes from supplementary tables. Genes are given as human symbols even where the study used another organism, and not in the table's order.

Genes (8): ABCC6 APOB COL4A1 COL5A1 KCNQ1 LPL NOTCH3 PROS1
Column: 415_2022_Article_11401.nxml--Unnamed_4
Caption: The observed additional findings are listed in Table **3**  Variants with uncertain impact on stroke are shown, which we characterized as additional findingsInheritanceTNNI3ADJAK2Somatic, ADRNF213ARAD/ARABCA1

Genes (5): ABCA1 AR JAK2 RNF213 TNNI3
Column: 415_2022_Article_11401.nxml--Unnamed_5

Genes (65): ABCA1 ABCG5 ABCG8 ACAD9 ACP5 ADIPOQ AGT AGTR1 ANGPTL3 ANGPTL4 APOA1 APOA2 APOA4 APOA5 APOB APOC2 APOC3 APOE ATP1B1 ATP1B2 B4GALT1 BMPR2 CEP19 CETP CLCN2 CYP3A5 DYRK1B ECE1 EDN1 ENPP1 EPHX2 ERCC2 FBLN5 FERMT3 FLNA GNB3 GPIHBP1 HDAC9 HNF4A HSD11B2 ILF3 IVD KCNJ5 KLHL3 LDLR LEPR LPL LRP6 MAX MMP12 MPI MTTP NR3C1 OLR1 PPARG PTGIS RGS5 SAMD1 SAMHD1 SCARB1 SDHB SDHD TMEM127 TWIST1 TYROBP
Column: 415_2022_11401_MOESM1_ESM.xlsx-Gene_Panel-Applied_Gene_Panel
Caption: Supplementary file1 (XLSX 70 KB)

Genes (74): AARS2 ABCC9 ACTC1 ACTN2 ANK2 ATP1B4 BAG3 CACNA1C CALM1 CASQ2 CAV3 CRYAB CSRP3 CTNNA3 DES DSC2 DSP EYA4 FKTN FLNC GATA4 GATA6 GATAD1 GDF1 GJA1 GJA5 ISCU JPH2 JUP KCNA5 KCNE2 KCNJ2 KCNQ1 LDB3 LMNA MYBPC3 MYH6 MYH7 MYL2 MYL3 MYL4 MYOZ2 MYPN NEXN NKX2-5 NPPA NUP155 PKP2 PLN PRDM16 PRKAG2 PRKAR1A PSEN1 PSEN2 RAF1 RBM20 RYR2 SCN2B SCN3B SCN4B SCN5A SDHA TBX20 TBX3 TLL1 TNNC1 TNNI3 TNNT2 TNNT3 TPM1 TRDN VCL ZFHX3 ZFPM2
Column: 415_2022_11401_MOESM1_ESM.xlsx-Gene_Panel-Unnamed_2
Caption: Supplementary file1 (XLSX 70 KB)

Genes (16): COL4A1 COL4A2 COLGALT1 FOXF2 HTRA1 MT-ATP6 MT-ND1 MT-ND4 MT-ND5 MT-ND6 NOTCH3 PITX2 POLG PON1 TREX1 VEGFA
Column: 415_2022_11401_MOESM1_ESM.xlsx-Gene_Panel-Unnamed_4
Caption: Supplementary file1 (XLSX 70 KB)

Genes (26): ACTA2 APP BRCC3 CCER2 COL1A1 COL1A2 COL3A1 COL5A1 COL5A2 DIAPH1 DOCK8 EFEMP2 ERCC8 ESCO2 FBN1 GUCY1A1 JAG1 MFAP5 MTCP1 MYH11 MYLK NOTCH2 PCNT PLOD1 RNF213 SLC2A10
Column: 415_2022_11401_MOESM1_ESM.xlsx-Gene_Panel-Unnamed_6
Caption: Supplementary file1 (XLSX 70 KB)

Genes (88): ABCC6 ADAMTS13 ASS1 ATP1A2 ATP1A3 ATP7A C4B CACNA1A CBS CD59 COQ8A CPS1 CSF1R CTSA CYP2C19 CYP2C9 CYP3A7 DDB2 DPM1 DPM3 ELN EPAS1 EPOR F10 F13A1 F13B F2 F3 F5 F7 FCGR2C FERMT3 FGA FGB FGG FOXC1 G6PD GAA GCDH GGCX GLA GYS1 HBB JAK2 KCNK18 MFN2 MGAT2 MMACHC MMUT MTHFR NBEAL2 NF1 OTC PCCA PCCB PDE3A PGM1 PKD1 PLA2G7 PLAU PLG PMM2 PROC PROS1 PROZ PRRT2 PTPN11 SCNN1B SCNN1G SERPINE1 SLC19A2 SMARCAL1 SPARC STAT1 STIM1 TGFBR1 TGFBR2 THBD TSC1 TSC2 VHL WFS1 WRN XPA XPC XYLT1 XYLT2 YY1AP1
Column: 415_2022_11401_MOESM1_ESM.xlsx-Gene_Panel-Unnamed_8
Caption: Supplementary file1 (XLSX 70 KB)

Genes (55): ABO ALDH2 ALOX5AP C1R CDK6 COG6 CUL3 CYP11B1 DLD EDNRA FES FURIN GATA3 GP1BA GPR143 HCFC2 IL1RN IRS1 ITGA2 ITGA2B KCNK3 KIF1B KNG1 LAMA4 LRCH1 MOGAT2 MYH9 NOTCH1 NR3C2 P2RY12 PDE4D PLOD3 PRKCH PRKG1 PRPF8 RGS7 SAG SCN1B SERPINC1 SERPIND1 SH2B3 SH3PXD2A SLC22A7 SLC44A2 SMAD3 SMARCA4 TBXA2R TGFB2 TGFB3 TREM2 TSPAN2 VKORC1 WNT2B ZCCHC14 ZNF318
Column: 415_2022_11401_MOESM1_ESM.xlsx-Gene_Panel-Unnamed_10
Caption: Supplementary file1 (XLSX 70 KB)

Paper: PMC9971083
